Paper: PMC13737658 (part 1 of 2)
Source: Rummagene, which extracts columns of genes from supplementary tables. Genes are given as human symbols even where the study used another organism, and not in the table's order.

Column: 12864_2026_13514_MOESM3_ESM.xlsx-A_Ref_Transcripts-Unnamed_1
Genes (105): SAA2, S1PR1, LRRC25, CD79B, CENPF, CNN1, LIPE, VSNL1, ASCL3, PADI4, CYP11A1, DIO2, LCK, CD3G, C1QC, OLFML1, FCRL5, KRT5, MYLK, POR, SERPINB5, GNRHR, ITGAL, ISL1, BUB1, SLC4A4, C5orf46, PHOX2A, SIGLEC6, GRP, FCAR, SLIT2, TBX19, FOXI1, CPA3, ESAM, SOX2, ERG, DCN, KNSTRN, CCL5, BSND, DACH1, BCAN, MYH11, PTPRN, PECAM1, IVD, GHRHR, PDGFRB, MS4A6A, MMRN2, COL14A1, ACTG2, ATP10A, TOP2A, CHGB, PIP, BHLHA15, RETSAT, OLFML3, CHGA, KCNMB1, RGS13, CDH1, MKI67, TYROBP, SLC27A2, POMC, LHB, GH1, MZB1, CSF1R, PLIN1, SERPINA3, CD3E, PRL, MFAP4, TCN1, S100A8, DRD2, C1QB, S100A12, CD96, FDX1, AOX1, ACTA2, MS4A4A, TH, SOX9, REEP5, TRIM29, FSHB, FBLN1, TSHB, ECM2, NCAPG, CDH5, AVPR1B, ADIPOQ, JCHAIN, CD2, AQP9, ALAD, TACC2

Column: 12864_2026_13514_MOESM3_ESM.xlsx-H_Cortex_III_Glandular_II-A_Genes_predicted_to_be_enriched_in_Thyroid_Glandular_Cells_II_and_Adrenal_Gland_Cortex_Cells_III
Genes (436): PPP6C, FUCA2, PRMT6, CHMP3, PEX19, DYNC1H1, YIPF3, IFT70A, ATP2C1, WWOX, TMEM64, PALS1, DENND10, CHD4, CHCHD3, COPG2, SACM1L, CSDE1, ABHD10, CYB5R1, PCYOX1, ALDH5A1, TRUB1, RNF14, KBTBD7, VWA8, PHLPP1, NDUFB5, HIPK1, DRG1, FBXL17, NIPAL3, GALK2, RAB7A, TSLIG3B, ZDHHC4, COPS4, TCAF1, CES2, EML2, RAB29, CREG1, TMEM14B, TXN2, CHM, SCRN3, ETFRF1, SNX4, VPS35L, SCCPDH, PTGR2, TMEM220, LAMP2, GLB1L, SUMF2, PNMA8A, NFE2L1, FAABTP, WDR7, DSP, PEX10, SPCS1, C5orf15, DHFR2, MED29, VCF2, PGRMC2, TMEM230, SLC39A9, RNLS, MCFD2, FTCDNL1, CCDC47, PDK2, RAB10, ARL8B, PLS1, PIGK, GTF2I, PHB1, AMACR, ZMPSTE24, HBS1L, SLC4A1AP, HACL2, CLIP1, ITFG1, CHMP4C, ALDH7A1, NBAS, PECR, EXOC6, TFDP2, CAPN1, HEXB, ACSF2, TRIQK, SDHD, RSF1, NF1, LMBR1, MAPKAP1, ALKBH4, EMC4, SRSF9, C8orf33, KAT5, HECTD1, AUH, RHOT1, PDSS2, PBX1, HLCS, COX11, ACBD5, DDAH1, ERGIC3, DHX40, HUWE1, TMBIM6, LGR4, ATRAID, KLHL27, FERMT1, ACY1, DEPTOR, HEBP1, GLOD4, ATPAF1, ZNF148, RNF128, DNASE2, TM7SF2, CMBL, ATP5PB, TEX264, TMEM14C, PTPMT1, DPY30, HLTF, KLHDC10, NDUFC2, LRRN3, ATP5F1A, COQ7, ERLIN2, AGBL5, TSPAN31, PIK3R2, IARS2, SPTLC1, OGDH, UNC119B, LMBRD1, CPNE3, EID1, UPRT, PIGB, PEX2, ATP6V1H, RBM43, CLPTM1, MFSD6, ATP6V1A, CAAP1, RDX, MRPS35, VAPA, RRAGD, SUMF1, COG6, FTO, PXK, SUMO1, ARHGAP5, TMEM179B, DMAC2L, IFT70B, NCSTN, GOT2, RPRD2, PIK3CB, LYRM2, HIBADH, ZFYVE9, DDR1, RSPH3, CERS2, SUCLA2, TPST2, MR1, G6PC3, KDM4A, APP, TMEM37, AFTPH, MRPS14, PIGT, TBC1D8B, EIF2AK4, EIF2AK1, BSPRY, MAPK1, CHID1, RMDN1, SERINC1, LRBA, PCCA, STRBP, RBM47, RTN4IP1, DTWD2, KTN1, LPCAT2, NDFIP1, ARHGAP35, OARD1, GRSF1, HMGCL, SNX2, SUCLG1, SUCLG2, GNS, ALG8, PPCS, FBXO36, IRF6, PPA2, CHMP2B, RTN3, CLNS1A, ERC1, TSPAN6, AGA, TOM1L1, ISOC1, ERP29, CYB5D2, BORCS7, FAM13A, SIAE, RNF20, SARAF, UBE3A, TMEM184C, RNF141, ACSL3, APEH, RAB1B, KIF13A, PGRMC1, TTC8, DMXL1, ATG3, TMCO1, GTF2H5, AZIN1, ATXN10, SYPL1, ARSK, MSRA, SLC39A6, ATMIN, ZNF407, ATE1, TEX261, ACSS3, VANGL1, RBBP9, FAM168B, PHKB, RPN2, CMTM6, TMX4, C6orf89, RTF1, DAG1, JMJD8, BTD, GLB1, PCCB, OSBPL9, GET3, SMARCA5, SNX12, SLC9A6, SIN3A, SNX18, PEX7, TOR1AIP1, CMAS, SCD5, MRPS30, SF3A1, CDC73, AGGF1, HACD3, AFG1L, GOLGA5, BRCC3, PHYH, MIA2, RABL3, TAX1BP1, GLRX5, UBE2E3, GBA1, XPO7, MIGA1, SPG21, TECR, SIL1, GOLM2, YWHAQ, UQCRC2, MINDY1, KCTD18, IMPACT, FCF1, AFG3L2, FOCAD, GET1, ALAD, BCL2L13, CHP1, ACADM, ANO5, MPPE1, ZRANB3, RAB11A, NIPSNAP1, HS2ST1, SORBS2, EDA, STAG2, PSAP, EBAG9, NT5DC1, FBXL5, CERT1, PNPLA4, TNPO1, EPB41L4B, RNF26, MTMR12, TMCC1, WASHC5, AP3B1, NBN, NNT, SYS1, TGOLN2, ATP5F1C, TM9SF1, TM9SF2, TRAM1L1, SLC35A5, KMT2C, FBXO8, MRPS28, ARHGEF12, ZCRB1, SPG11, CMTM4, DAZAP2, AP2B1, ALDH9A1, DCAF11, DBT, CCDC8, PRDX3, DHRS7, TSPAN12, NARS2, LHPP, TENM3, ARFGEF1, TMEM59, NTPCR, UMAD1, CCPG1, ANXA7, NEK4, RTF2, SMIM30, FUCA1, ARL6IP1, ATRN, VPS35, C17orf75, SLC25A23, TEX2, ADH5, DHTKD1, TFAM, MRPL49, VTA1, EFR3A, FAM50B, SCPEP1, ADK, TLK1, LARS2, SGPP2, COP1, ECHS1, ANXA4, OS9, CLCN3, MAT2B, REEP5, TMBIM4, TMEM106B, ATG5, SLC30A9, EFL1, PAIP1, TSPYL1, NIPSNAP2, ARF3, ADAM9, G3BP2, PEX3, RNF150, RFC1, HADH, NUDT9, HDHD2, KIAA1671, CCDC25, MRPS10, SEC63, SMARCA1, MAGED1, CDS1, URI1

Column: 12864_2026_13514_MOESM3_ESM.xlsx-H_Cortex_III_Glandular_II-Unnamed_1
Genes (434): MCFD2, NF1, NARS2, AFTPH, GBA1, NTPCR, CPNE3, RSPH3, PEX2, DSP, ATXN10, CHMP4C, SCPEP1, AZIN1, CLPTM1, IMPACT, MPPE1, PCCA, ANO5, PXK, COX11, ANXA7, ECHS1, APEH, RSF1, ATP2C1, DPY30, ATE1, ITFG1, ACSS3, TMEM179B, TOM1L1, GLB1, PRMT6, C6orf89, BCL2L13, EDA, MR1, ANXA4, DHFR2, ACSF2, PIGK, FUCA2, RNF128, RPRD2, NCSTN, TSPAN6, ISOC1, TRAM1L1, KLHDC10, FTCDNL1, EXOC6, ERC1, CYB5R1, G6PC3, SLC35A5, GTF2H5, ATP5PB, ARF3, RNF150, GET3, SLC30A9, EID1, LGR4, RAB10, RBBP9, LMBRD1, RFC1, GOLM2, YWHAQ, DCAF11, SUCLG1, TMEM230, MAGED1, ZCRB1, MRPS28, COPG2, LRRN3, PPP6C, ALKBH4, RAB11A, NNT, ERLIN2, ARHGEF12, BSPRY, AP2B1, WASHC5, KCTD18, SEC63, HS2ST1, TFAM, MFSD6, TMEM106B, VWA8, OSBPL9, PHLPP1, CLCN3, ATG5, FOCAD, SUMF1, RTN4IP1, CES2, CSDE1, ATP5F1A, TOR1AIP1, IFT70A, RMDN1, DHX40, SMARCA5, SGPP2, SMARCA1, TTC8, HUWE1, ARL8B, SDHD, EIF2AK4, OS9, EBAG9, TFDP2, TMBIM4, GTF2I, DMAC2L, RNF14, RAB7A, PCCB, MSRA, GALK2, FAM50B, PPCS, HLTF, LMBR1, NUDT9, DDR1, NT5DC1, STRBP, LPCAT2, MRPS14, MIGA1, HEBP1, FAM168B, ATP6V1H, RBM43, TRIQK, AFG3L2, DENND10, CHD4, HBS1L, FBXL17, SIL1, GOT2, SPG21, ABHD10, SUMF2, TXN2, PEX19, KTN1, PECR, LYRM2, OARD1, MINDY1, MRPS35, RHOT1, SORBS2, TSPAN12, TEX2, TECR, PBX1, MAPK1, RBM47, TNPO1, NIPAL3, FERMT1, RTF1, PGRMC1, PTGR2, NFE2L1, CAPN1, PHB1, UQCRC2, LRBA, BRCC3, PALS1, RNF26, RTN3, C5orf15, SYPL1, TMEM14C, CCDC25, CHMP3, HECTD1, ETFRF1, PIK3R2, SIN3A, G3BP2, ARL6IP1, MAPKAP1, DAZAP2, MRPS10, VPS35L, VANGL1, IRF6, CERS2, HIBADH, MRPL49, ADH5, PHKB, BTD, TCAF1, CMBL, ATP6V1A, GLOD4, SUCLG2, TEX264, TBC1D8B, KMT2C, CHMP2B, ZNF148, CCDC47, ALDH9A1, MTMR12, ZFYVE9, HADH, CMTM4, CCPG1, TLK1, CHM, PNMA8A, RNLS, RPN2, TMEM220, COQ7, AGA, TM9SF1, SNX2, GOLGA5, EMC4, KAT5, ERGIC3, COPS4, GNS, FTO, TEX261, DBT, TMX4, DMXL1, MED29, CCDC8, TRUB1, ADAM9, CDS1, SUMO1, EPB41L4B, DEPTOR, TMEM59, AMACR, TENM3, TSPYL1, SYS1, RAB1B, PEX10, STAG2, EFR3A, HIPK1, HACL2, PSAP, FAABTP, CHP1, WWOX, CERT1, DAG1, RRAGD, CLNS1A, ZMPSTE24, NIPSNAP1, GLB1L, TAX1BP1, RDX, TSPAN31, ALAD, TMEM14B, NDFIP1, HLCS, COG6, VAPA, ZNF407, SNX4, ATG3, KIAA1671, COP1, AGBL5, PEX3, CHID1, PGRMC2, FUCA1, SLC39A9, TM7SF2, C17orf75, SERINC1, TMCO1, SARAF, VPS35, TMEM37, TMEM184C, PDSS2, UPRT, PLS1, ATRAID, CREG1, GET1, SLC4A1AP, AFG1L, FBXO8, ATPAF1, LAMP2, SLC25A23, SCD5, TM9SF2, ACBD5, HDHD2, AUH, ERP29, PCYOX1, SF3A1, SNX18, ATMIN, PDK2, PEX7, HACD3, NEK4, PIK3CB, SRSF9, PHYH, ALDH5A1, EFL1, OGDH, ACSL3, DHTKD1, BORCS7, PAIP1, SPCS1, NIPSNAP2, CYB5D2, XPO7, KBTBD7, RNF20, FAM13A, EIF2AK1, ZRANB3, APP, RABL3, UNC119B, TSLIG3B, MRPS30, RNF141, PTPMT1, PRDX3, SNX12, HMGCL, TMCC1, CMAS, GLRX5, EML2, DTWD2, UBE2E3, PPA2, NDUFB5, CMTM6, FCF1, ARHGAP35, PNPLA4, ADK, YIPF3, ARHGAP5, ACY1, LHPP, PIGB, NBN, SACM1L, ALG8, SCCPDH, VCF2, WDR7, IARS2, AGGF1, AP3B1, SPG11, HEXB, DRG1, FBXL5, ALDH7A1, C8orf33, SCRN3, ARSK, RTF2, KIF13A, SPTLC1, SLC9A6, ATRN, RAB29, SMIM30, KDM4A, CDC73, SUCLA2, DDAH1, ZDHHC4, DNASE2, DYNC1H1, FBXO36, UMAD1, GRSF1, PIGT, CHCHD3, TGOLN2, MAT2B, CAAP1, NDUFC2, SLC39A6, CLIP1, NBAS, JMJD8, SIAE, ACADM, ARFGEF1, TMEM64, URI1, MIA2, ATP5F1C, UBE3A, TMBIM6, REEP5, VTA1, LARS2, DHRS7, TPST2

Column: 12864_2026_13514_MOESM4_ESM.xlsx-A_Pituitary_gland-Unnamed_1
Genes (2105): CD8B2, GNG3, ALDH5A1, ANO1, FCGR3B, DUSP10, NEO1, ESPNL, ARRDC2, CELSR1, PIM3, EFEMP1, NOP14, TMEM47, IGFLR1, GPRC5C, CD3E, WDR82, XRCC1, GABRE, PADI4, C8orf48, EGLN3, SVEP1, SLC8B1, GNPTG, GPR153, TNFRSF19, PAPSS2, CXCR1, BRINP1, BEND2, PRDX6, TENM3, HYAL1, UMODL1, PDE8B, MPPED1, MCOLN3, CLTCL1, GPR34, SLC51A, KCNJ5, KCNK10, KIF4A, FOXD1, SULT1E1, PSG5, PHOSPHO1, CGB5, CSF2RB, KLC3, TBX3, TRIM68, B3GNT2, STAR, TAF9, OTOGL, SHE, USP43, NRXN1, ENTPD6, CIMAP1B, PLA2G4E, PNMA3, FREM3, NSG1, PWWP3B, PIK3R6, PCYT1B, C11orf16, FZD2, AMPD1, CD83, ZCCHC12, NOSTRIN, PCLO, CYGB, HSH2D, STARD3, DHRS2, STK32B, MALL, ZNF423, NTHL1, DLK2, SHC3, SYT12, NAT16, THSD7B, BCAN, NPR3, C8orf33, SZRD1, ZAR1, SH3GL2, ALS2CL, TMCO1, LZTR1, FKBP11, SHANK1, GPHA2, AKAP14, SH2B3, DGKK, CGB7, TOR3A, NRP2, FAIM2, KCNH5, BEND3, ABHD6, TLX3, INHBE, CALD1, FSHB, BTG3, DGKG, ELMOD1, BGN, SPATS2L, DIO2, SUSD4, CYBB, GGT5, NPHP4, SLC1A4, GNPTAB, PACSIN1, CYP2S1, MAP2, LAPTM5, KCNH7, PCDH17, SHD, CHML, CDH22, TRIM55, TANC2, CALY, S1PR1, SEMA3C, TSPAN2, POU2AF3, ZNF521, TEX261, GDF10, CEL, PPP1R27, ARNT2, SCN4A, STX1B, EMP2, SLC10A2, CD4, RAB13, SAXO4, CCNF, WHRN, ZNF74, CDK2AP1, MDGA1, PTAFR, NALF2, ATP6V1C2, NFIX, SV2B, TGFBR3L, MAPRE2, HCFC1, TLR2, MFSD6L, KLK7, SIGLEC8, DNAI2, GLI1, LRRC8A, CD8A, HPCAL4, DRD2, JTB, GABRG2, CCL5, FUS, KIAA1210, FES, KLHL29, C11orf21, MXD4, TAP1, XKR4, C16orf54, BRINP2, TNFRSF25, SLC35B4, SMYD4, PDE4A, SHH, PLEKHG2, STOM, GNAZ, SOX18, SH2D1A, FUT8, COLEC11, KNCN, GPX1, SCIMP, PCDH18, INSM1, CFAP161, FXYD1, SEMA3A, MAP3K15, HAL, ENTREP2, LMTK1, OPRM1, GASK1A, PLEKHD1, MCHR1, MAFB, FSTL5, ENPP5, PROKR2, FAAH2, ITGB1, NGB, JPH1, COPZ2, PDE1A, FFAR4, HMGN5, ATP13A4, FAM13A, PLEKHA7, TESC, CDK5R2, PRRG1, ADGRE1, CGN, CA14, SORD, MT3, SERPINA5, TMEM43, SCN7A, GIMAP4, ALDH1A3, INSR, MANSC1, MMP8, AZU1, BEST3, PHYHIPL, AMPD3, LRRC73, CHRNA4, SCGB2A1, TPO, UACA, BBOX1, F2RL1, IGSF9B, SEPTIN14, TP63, CHGB, PAQR9, SLC39A1, FABP3, METRN, ITGA5, KRT84, OSBP2, KCNK4, SOX3, PMP22, PTPRJ, FCGBP, TIGAR, CA8, CLEC16A, AOC2, NBPF10, TDRD15, OXCT2, INPP4B, ZFPM1, FOLR1, GALR1, SLC47A2, PRICKLE1, SLC27A2, TLCD3B, LURAP1L, SSX2IP, WSCD1, RELL2, TOMT, DOCK4, ACE, PCDHB9, CORIN, MYADM, NKPD1, HCRTR1, IGDCC4, S100A16, DOCK6, LRP10, SHISAL2A, ABCG4, SLC6A15, MAGEL2, GPR52, DUSP6, SAXO5, GABRA4, GLRB, EBF1, BTBD17, SLC5A3, EXOC3L4, TPPP3, SLAMF7, F10, ALK, MARCO, GRB7, MMP13, CTSE, BBLN, MSI1, TP53I13, P2RY10, CNTNAP4, GRIK3, KIAA2012, CRHR1, GFOD2, DNAH10, ENPP6, CDYL2, QDPR, TMEM229A, SYT13, TBX19, COCH, GDA, SLC39A6, PHLPP1, SMIM22, MCM10, PADI2, IGSF21, FHL2, FAM174B, LRRTM4, ADGRL2, C3, ADGRG3, SLC7A2, HMX3, MYT1L, TYMP, SORCS3, MC2R, GAS7, PDE11A, NEFM, PEX5L, WNT5B, DEGS2, CNKSR3, BICD2, SLC25A14, EPAS1, TSPAN33, GNAT1, RFX6, ZNF275, HCN1, GH2, CGB3, ATP1B2, SLC9A7, NID2, HEATR9, WNT16, ASB5, PCNX2, SLC7A7, ZNF804A, C16orf46, FOXJ1, DAPK2, CNR1, TAGLN, NCAN, PTP4A3, C4A, LGR6, GPR150, SGIP1, SSBP2, CCNG1, TCIM, PRICKLE2, DEUP1, PON3, TNFRSF10A, IL2RA, MYO7A, SSTR3, IDI1, CES5A, GALNT12, ITGA8, SCGN, GJA4, GNG5, CFAP99, TGFBI, NXPH3, NPY5R, RHEX, C7orf57, ASAP2, NMU, OGN, PLVAP, FPR3, CACNG2, BCR, RPH3AL, TTLL6, LNP1, JAG2, NKAIN3, SLCO2B1, THRB, EPHB3, PIWIL1, KCNJ6, IGFBP5, DAB2IP, LTBP1, PPP1R18, C1QB, DNTT, B3GNT4, CD86, SRPK3, GPC4, PCDH10, S100B, RGPD1, HTN3, SLC2A5, IFT27, SMTN, LRRC27, ARHGEF18, SLC44A2, HAVCR2, DPT, USP31, EVPL, VDR, TTN, UPP1, REEP6, EPHB4, DMD, PPM1L, LIN28B, FSTL1, DNAH5, PLEKHG5, SLCO3A1, SPNS2, PLAC1, TSHB, RSPO2, C1QTNF7, COL16A1, FHL1, ASPG, MMP23B, MYH7, GPRC5D, HTATSF1, TTC9, ITLN1, CHST15, ZSWIM5, GHSR, MYO15A, SLC32A1, CBLN4, NHERF1, DSP, EFHD1, RGS7, DAPL1, IL2RB, AMER3, C6orf132, RPS6KA1, C6orf15, CLSTN1, PCMT1, ADARB2, CBX8, SPN, GSTM5, RGS17, ASCL1, OPN4, MAMSTR, TNXB, THEMIS2, LYAR, SYNPO, TEAD3, DHH, SLC14A2, CLEC10A, C3orf18, CDC42EP3, ITGB2, ATP10A, TDO2, SLC39A8, ABCB9, GRM1, GLT8D2, TDRD9, ODF2, EPB42, PPP1R3D, C6orf118, C3AR1, TM4SF1, STXBP2, HLA-E, TNR, FOXL2, SATL1, REC8, PKIB, SLC71A2, TYRO3, ABCA13, NISCH, KCNA6, DACH1, THAP7, SWI5, ADGRD1, SYPL2, LRRTM3, UNG, SDF2, MAST2, SLC60A1, IGFBP3, RHOV, TYROBP, FSTL3, ALDOC, ELMO3, PPP1R3A, FCRL5, GDF11, PAPPA2, RHBDF1, DCN, DCXR, PLPPR5, KCNS1, TEX26, GPC5, SETBP1, ZAP70, KCNMB2, RASL11B, RCAN2, TCF21, FABP12, RTN4RL2, SNTG2, KIF3C, ARHGAP30, GNG8, CLDN11, INSYN2A, CALHM5, SMPD4, COL1A1, TMSB4X, C14orf180, P2RY1, NRDC, EPHA7, PUF60, TUNAR, AP3B1, RASGRF1, CHRNE, GSR, TIFA, CGA, PSD, MLXIPL, CSH2, ZDHHC9, TGIF1, FAM110C, ODAPH, RTKN2, MAL2, TMPRSS4, S100A8, GPX2, GOLGA2, CELSR2, BCL11A, PACSIN2, HMCN2, SHISA8, MAP6D1, GSDMD, GRM5, WNT9A, SEPTIN9, CPZ, SAXO3, WRN, PTPRH, NNAT, RCN1, HIP1R, BAX, FAT4, CCNO, ARMCX2, GRK5, VAV2, MYH6, SPHK1, KCNIP1, ZMAT3, PYHIN1, MSI2, TRAF3IP3, CACNG7, PAX9, TIPE2, SMIM1, SLAIN1, ST3GAL4, LRRC17, CD79A, TRIP10, SRRM3, LRRN4CL, BCHE, C8orf74, RBP4, ST6GALNAC6, LSS, FCER1G, CHRNA7, RASSF2, IFT54, SIRPG, PLRG1, GRID1, SLC26A6, MFGE8, ASPN, NTRK3, THY1, NBPF4, RAB3B, FCN1, ECSCR, RASD1, CDH11, PCDH11Y, POR, MFAP1, RET, LRRC8D, HAMP, ETV1, SEPTIN5, CRK, ARRDC5, NLGN3, LPIN1, XPNPEP2, LYG2, CD79B, CADM2, HFM1, KLF14, SYT16, ARL5A, LAMP5, GRK4, STEAP1B, PPFIA2, ATP1A3, LDB2, TXNDC12, PRL, AIF1L, TRPV4, ABHD1, FHL5, CPXM1, ASB4, SRMS, DENND2D, VSTM2A, SNX33, GPR27, FGFBP3, DNAI1, SCARA5, BICDL1, HMGB2, SKAP1, BCAT1, GPR174, MAML3, FOXP2, FAM168A, LRRC25, ZIC4, ETS1, EPS8L2, CEP55, AP1S1, HAX1, SCN2A, PDLIM4, ARHGDIG, SLC12A8, UGT2A1, GPAT3, MB, GPR63, ARTN, SLC13A5, WNK3, SPINK13, CTXN3, HNF4G, ARHGAP29, TRIL, KCTD4, SLC66A2, FLRT2, BET1, NFKB2, HRH2, CTSO, VSTM1, CTDSPL, ARHGAP9, PLCB1, EFCAB12, C1orf116, SLC12A7, IQSEC3, BMP5, RAB7B, ZYX, PLIN2, RASIP1, MET, SDC2, PLA2G7, SIGLEC7, RAP1GAP, ALDH1L2, TMEM132C, LYN, INHBB, TNRC18, KLRK1, ARPP21, CNTN2, PGAP1, PNPO, GUCY1B1, ATP9A, CGB2, MAPK4, OPHN1, RIMS4, GLRA3, SLC16A12, ZDHHC19, MPEG1, OCA2, GPT, PTPRN, NOS1, DNER, ASPHD1, PXDC1, NEUROG3, SARDH, ASTN2, UBASH3A, LDOC1, FFAR2, PLEKHO2, SPRY1, NT5DC3, PNMA5, BAMBI, COL6A6, TEK, FTCDNL1, CKMT2, HSPB3, LILRB1, KIAA1671, METTL24, SHISA2, ADAMTSL3, CLIC5, NPW, BLM, COL6A1, RIMS1, DBN1, FRMD5, ZNRF2, IFNE, MMP2, DLK1, MCEMP1, BTC, PEMT, ALX3, GUCY1A2, DPCD, KCNK3, ITGAL, HEPH, TRPC7, NDST3, TNFRSF1A, MYO1A, CD163, PRB2, SEMA7A, SEZ6L, CTRB1, CASQ1, CDH12, MYT1, FGFR2, RIPK4, QSOX2, ENAM, OR7A5, TEAD2, ARK2C, TRPM8, TMEM176A, LTBP4, SPMIP8, SCN4B, CYSRT1, LIMS1, UBL4B, IFITM1, SLC43A3, EVA1C, FZD9, TMEM244, KLRB1, APOL2, UPK3A, KIRREL2, FOXD2, MDFI, RIIAD1, C1QC, KCND2, TSPEAR, FGD3, COL4A1, TMC2, IL12B, C11orf87, PYCR2, ONECUT2, BLVRB, CFAP251, VASP, MAPRE3, CAMK2B, TAF7L, PNMA6A, IDNK, DRD4, PECR, NFATC4, CXCR6, MYBPHL, PRH1, HTR4, LRRC10B, CD53, ZDHHC11, EBI3, CERK, MAP4K1, KCNK9, GRIP1, RASEF, OPN3, CREG2, ARHGEF26, MYO3B, KCNH6, MUC2, ZFTA, KCNV1, INSYN2B, SSR2, ALDH1B1, GPR4, TLE4, TMEM151A, E2F3, KLHDC8A, IL27RA, SAP130, VARS1, RLN1, CRHR2, OLFML2A, KRT8, PPP1R14A, CTSW, TNS1, TAGLN2, PSG8, VPREB3, PIPOX, STXBP5L, SSTR1, PRND, ADGRA2, CRISP2, NRN1, CYB5R3, BRF1, ADISSP, CNTN5, GPHRA, CD14, IRX1, ST6GALNAC5, PLCH1, OMD, CHAF1A, SMCO4, ESAM, CCL15, ROBO4, KHDC1L, CPLX3, PNMT, GLRA2, GPR149, POMC, OLFM3, RASGEF1A, LCK, MYORG, GRIN2B, PMAIP1, CNN3, FAH, ATP12A, PLPP4, PRSS33, ZNF726, GUCY1A1, NMRK2, NECTIN1, PRR15L, CD300A, CDH20, ACSL5, CLEC14A, KCNQ2, ACTN1, RGN, ATP1A4, FHOD1, HS3ST1, CCL26, OLFML1, MSN, POU2AF2, WWTR1, CHST9, AGR2, CCR1, PSAT1, B3GALT1, GPR139, TNFRSF10C, PKP3, CPNE7, CYP2W1, MAMDC2, MEGF11, PEAR1, FZD3, TCERG1L, PDGFRA, TSPAN17, GDF5, EBNA1BP2, CD3G, APBA2, MZB1, MRC1, SCML4, IL6R, ISL1, TNFRSF18, MS4A7, VANGL2, PLCXD2, CD40, FOXK2, IGFBPL1, KCNAB2, GJB2, FAM217A, GSDME, ASPNAT, CFAP61, DRC9, DCAF12L1, GMNC, CD93, MECOM, PKD1L3, TRIP6, AGMAT, TEAD4, F13A1, MCF2, CCDC134, ALDOB, SLFN12L, PDS5B, TMEM35A, FGFR3, SHISAL1, CEP72, SFXN5, C1QTNF1, C1orf167, SORL1, ADAM23, MYO1D, OR10G3, CD180, PPP1R37, SQOR, ROPN1L, MGARP, PECAM1, PSMB8, CLCNKA, TTR, KCNC1, KCNN1, SECTM1, CD300C, TNFRSF11A, C2orf72, GNG4, ABCC11, PRLHR, IL1R2, LCTL, TMEM177, H3C10, RFLNB, MEFV, GPA33, CCDC68, NRCAM, FAM81B, TAFA2, FOXC1, SLC1A6, LGALS3BP, VEGFA, IRX6, C1orf162, CA1, P2RX2, GPX8, C2orf80, OBP2A, SPMIP6, DCDC2C, STYK1, IKZF3, NPL, ADCY4, SLC22A3, GLT1D1, PCSK5, TLR1, KAT2B, CDH8, GRIA4, ZIC1, LCP1, ZBED2, THEMIS, LITAF, STAB2, AMZ1, VEGFC, CD33, FAM181B, TLE1, ATAD3A, CDH3, CSH1, C14orf132, ARSD, PDYN, CDH13, LAIR1, COL4A5, SURF4, ROPN1, TENM2, B3GLCT, PLA2G4F, CAMKK1, IGF2BP2, VASH2, S100P, ZNF740, TGM2, LAMA5, ORMDL3, PCOLCE2, AVPR1B, MYOT, RAB40C, INHBC, CUL7, PRB3, CCN2, GABRA5, TPST1, MYO1B, SLC14A1, ARHGAP44, LYPD6, PHYHD1, EFNA5, AQP9, SERTM1, CARNS1, USP27X, ARG1, ARHGAP10, CRPPA, MTSS1, KRT23, EGFR, HDGFL1, ZNRF3, TRPV6, ACHE, RNF208, FNDC10, CA12, SLA, NSF, PTN, LILRB3, CTCFL, RCSD1, MEOX1, CLIC4, RAMP1, LUM, FASN, UNC5D, FRMD3, ANXA11, LRCH1, SLC27A3, GCOM1, NTS, VSIG1, TNFAIP6, SIK3, FILIP1L, TNIK, IL2RG, C3orf80, CHST10, DEFA3, CRB1, STXBP1, HCLS1, ADD2, NEXMIF, TRAK1, APOBEC3A, NKAIN2, CHST11, SHISA7, CHADL, KLHDC7B, B3GALNT1, CGB8, KISS1R, SSTR5, SLC4A1, TSLP, UXS1, COL4A2, C7, LRRC38, EXTL1, ID4, TMEM26, REEP1, SLC9C2, CDC42EP5, GAREM1, LRRC3, LHB, S100A9, HCN2, LMX1B, ATP2B3, KLHL1, ELANE, MTARC1, MSR1, ST18, HTR1F, ZBTB49, TMEM255B, SCN5A, RIBC2, LTK, DDN, KIF1C, ZP1, CD68, RPEL1, IMPDH1, ITK, ZNF628, FOXL2NB, INMT, NPBWR1, NUP214, TOMM34, ITGB8, SLC6A1, GPR68, RALGAPA2, GATA3, LCN6, NELL1, CLSTN2, TMEM125, LRRC20, PKN3, SLC67A1, SLC20A2, ENO3, GYPC, NPAS3, APOLTP, FN3K, ADGRG5, DBH, CD48, GALNT9, QPCT, GABBR2, CADPS, ELOVL2, SPEG, AIF1, PLAGL1, E2F7, NRG3, LY9, RELL1, SLC16A2, GFPT2, GGT6, CPVL, PHACTR3, FBRSL1, RGS19, C1QL4, PDE1C, OR10G2, CTXND2, RXRG, ADORA3, SH3GL1, ZDHHC18, ZIC3, HIF3A, PLLP, MAMLD1, HHATL, JCHAIN, NIPAL2, ASB15, PRAP1, BSND, ST3GAL1, COL13A1, FCGR3A, DGKE, COL3A1, FCRL2, DCAF4L1, DISP3, RNASE6, AHNAK, NETO2, ICOS, RNF128, TBXT, GFRA2, ITIH1, FCHSD2, ARHGEF3, CASR, ITM2C, HCK, PDCD4, KIF5C, CHRNB2, CALB2, GTSF1, SNX22, FAM163A, SLC6A3, KCNJ9, PPIB, DPYSL5, NKX2-2, ASIC4, ZCCHC24, DRC12, RHOBTB1, KRT18, SMTNL2, KRABD3, PLEKHG1, FBLN7, ZBTB8B, DNAJC6, CIMIP2C, KCTD17, MAT1A, RHOJ, CUX2, COL4A6, PRR13, NR5A1, CD96, FGD2, IFI16, HCN4, VIT, NRN1L, KIF23, TGFBR2, VWA5B1, MFAP4, P3H2, GPD1L, NAT2, GIMAP5, GABRA2, TNC, TOMM20L, UCK2, ATP13A5, NOTCH4, FCAR, GRHPR, OAZ2, CDT1, GCNT1, MGAT5B, ISL2, DIPK2B, GPD1, CHMP1B, ITIH2, DNAH11, SIX6, CLDN1, RYR3, SCGB3A1, GPM6B, PAX2, TBX21, FCGR1A, LRP8, PTH2R, SLC17A5, PLA2G4A, GUCY2F, TPM3, IL3RA, TMEM200B, MYL10, GHRHR, MS4A6A, CDKN2A, XDH, FUT1, TCF7, SH2D3C, EI24, PKM, RSPO3, CHIA, LINGO2, RALYL, FRMD8, CD55, ACVRL1, TMSB15A, SGCD, ABCC9, TNFAIP1, RASAL1, GAL, TPH2, CCDC190, DNPEP, MAPK15, CALHM1, HBM, TMEM229B, MVK, TPD52L1, ABHD15, CKMT1B, STRC, ADAM15, BCAS4, CNP, CXCR3, MPPED2, MTCH1, MYCL, CRIM1, HAPSTR2, ELAVL3, MINAR1, TNFAIP8, CNIH2, GPRIN1, SLC45A2, FAM53B, XKRX, ABCG2, RNF150, FOXF2, KCNA7, MS4A8, EHD4, NR2F1, SLC10A4, FAM181A, BMP7, SSPN, MGP, CHST2, YIPF2, CDH7, TXNL4A, MYZAP, GATA2, ZC3H8, HBQ1, TBC1D10C, CHODL, GZMA, EYA1, MKRN2OS, SCT, SMOX, RNF175, ADGRD2, SLC25A17, POU2AF1, AEBP1, CHRNA2, RGMA, DNAJA2, CDK15, UGT3A2, CLIP2, TOX, GMDS, PTPRO, RARRES1, AHRR, LAPTM4B, EFNA1, PHLDA2, GPR143, CARD6, SLC35E1, ARAP3, SLC45A3, SCARF1, SEMG2, ACOT7, CD109, RNF224, CDHR1, TRIB2, CXCR2, GRAMD4, APMAP, FLT1, FAM43B, FAM133A, ESRRG, DKK4, SCARB1, SYN1, IRAG1, HRC, SYN2, COL19A1, KCNB1, HEPACAM2, PCSK2, LAMC3, SOX9, TMPRSS11A, PGAP4, DYNLT5, APC, ZNF157, HHIP, TMEM121B, A2M, CD8B, CDH2, GRIK4, ME1, TEX11, POSTN, OLFM1, NR6A1, TTYH1, MCAM, TTC24, FHL3, NWD1, SEZ6, RBPMS, ENPEP, TMEM201, SIT1, CSHL1, NR2F2, DACH2, MGAT4C, CLEC4D, CACHD1, ADGRL4, FGFRL1, ROR1, ENTPD8, KCNK12, VPS37C, SHC4, TMEM119, TMEM51, FXYD3, PPARG, ADGRE5, CFH, SPOCK2, CCDC69, CDK1, AIFM3, AKR1B10, FBXO31, LIPC, NAPA, MS4A3, MSX1, GRAP2, TCEA3, C13orf42, CDH18, CDH17, KLF4, CCNB3, LITAFD, GJB6, MMD2, CFAP73, DOK7, SLAMF6, USH1C, USP6NL, ERBB2, PCDHB3, ESM1, SLC17A3, PSEN2, CRB3, HPN, FCGR2A, IL17RD, ABCC8, PLTP, NEK10, SIGLEC14, GMPPA, EPS15L1, ZNF608, ERBB4, SLC6A13, RPRM, BCL2, LEFTY2, SEMA4C, RAMP3, FMO1, AGPAT2, GGTA1, CD3D, SLC26A9, VIP, KRT40, CELF3, ANKRD18B, ECM1, TBXAS1, RGMB, PAMR1, NLGN1, VGLL1, TPM1, TENM4, MMP9, KCNK2, MNX1, TIAM1, ARHGEF28, ANKRD6, CPED1, QPRT, UGT3A1, CD248, TMEM178B, EML3, STK3, PIEZO1, KCNK17, NKG7, FOXC2, SLC6A17, TC2N, CYTH4, NSMF, ARHGAP36, CACNA2D2, ANKFN1, SLC24A2, TFEB, FBP1, GAD2, WNT4, COL15A1, FOLR2, SLC30A10, GLIPR1, ADAMTS15, MEGF10, HCAR1, APLNR, SLCO2A1, CHST3, A4GALT, GPR6, PRCD, PLD3, SAMD11, PGR, TMEM158, NBPF6, PKDCC, EPHA8, SALL2, PLAT, DENND5A, NINJ2, AQP5, EIF2B5, ERN2, ORAI1, PTGDS, LMX1A, SOX2, PDLIM1, GH1, IL18RAP, PRF1, RGS8, SSTR2, COL28A1, PCSK1, C1QA, G6PD, DEFA4, TAL1, PCBP3, NCAPD3, SH3GLB2, HSPB8, MEGF6, TRIM62, SNX29, FRMD4B, SHISA9, DLG4, NPTX2, SNX9, SLC30A3, NXPH1, COL22A1, UNC5A, TSPAN13, P2RY8, CLRN1, SGPL1, CES4A, MTCL2, FMN2, PLSCR5, BMP6, FIBIN, SAMD9L, PALM2AKAP2, NEK6, GALNT14, STMN3, ZNF385C, TESMIN, DKK2, CAMK2N1, DMBX1, RASGRP4, IFI30, CEACAM8, ABCC6, RAX2, ECE2, FOXL1, CDCA7, DIRAS1, ESRP2, SYT7, THBS4, ABTB3, SEC14L5, EOLA1, HBD, TMEM61, TRNP1, PRKG1, ADGRA3, CLVS1, CPLX2, SHMT1, CD6, ATP1A2, HCST, HID1, MAGED1, RD3, USP46, PNMA6E, CRTAC1, RTBDN, SNAP25, TOLLIP, DOCK11, ALCAM, NSG2, FAAH, NTN4, NCKAP1L, TMEM117, KCNS2, ERG, ENPP1, MPO, ADCYAP1R1, ESR1, CD300LG, CEACAM3, NOX1, CFAP95, TUBB3, FASLG, FRMPD1, SH2D4A, SVOPL, CRYGD, DNM3, CEMIP, SLC44A4, GALNT13, CLMP, CPQ, MLKL, CD247, SLC7A8, PPP1R13L, IL1R1, IGFBP4, TNFRSF13B, EXOC3, C12orf42, NEDD4, ITGA11, URB2, KLRD1, AFAP1L1, SPI1, TRAT1, ENTREP1, ARHGAP4, OSR1, LGI3, TIMP2, FBLN1, PLCL2, VAV3, B4GALNT4, LUZP2, GRB14, EIF4EBP2, DCAF12L2, MDK, SIGLEC10, TOX2, MPP2, FAM3B, FERMT3, LRAT, PTPN7, C8orf34, SPINK2, FAM237A, OSCP1, CXXC4, ACP7, LILRB2, PCDH15, TMEM94, NEDD4L, AHSP, CHRNA9, PCDH11X, TMPRSS11B, SLC34A3, AKAP5, CREB5, LIMCH1, ZBP1, MFAP5, MAP3K6, SLC24A3, SPARC, HEY2, IQGAP2, SSC4D, GALNT18, GPC1, SIGLEC9, CRABP1, ALDH1A2, EMID1, RBBP9, IL15RA, SMIM17, PDCL2, ETV3L, STARD4, NGFR, TMC8, CR1, MMRN2, STAB1, FAM24B, CTSF, IGSF1, NOMO1, RAI2, PTPRN2, CERS1, DLG5, HLA-G, LY6G6D, DBI, CYYR1, HYAL2, VSTM4, SCTR, ANOS1, AQP6, TNFRSF10D, FRMD1, CMIP, CCR2, DCX, PDIA6, PRPH, OTOS, COL2A1, FOXI2, CHRNA1, EEIG1, ANKRD45, RNF228, IRAK2, TMIGD3, THSD7A, HCRTR2, DLGAP2, SLC6A12, CD244, CYP4F22, DENND2B, TMEM150B, ATG9B, SERPINF2, NOS3, TBX18, SPIRE2, NFAM1, SERTAD4, CYFIP2, GNRHR, DUSP29, OLFML3, S1PR3, PRDM8, FAM110D, EMX1, LMOD3, TMEM204, EMCN, GNA15, FAM217B, C1orf115, CNGB3, RBMS2, WNT5A, LGI2, L3MBTL4, ADGRB1, JAM3, FAM3C, NUDT14, INSYN1, HES5, PTPRD, ADPRHL1, SLCO5A1, ITGB3, GJB7, TLR8, ARL4C, GAD1, BDKRB2, VWC2L, TNS2, UQCC5, PIK3C2B, WFDC2, SPATA2, ARID3A, TRPM5, SLC9A6, C17orf107, PPP1R1C, AMBRA1, ACVR1C, TIMP4, LTB, VWA1, POU1F1, MED14, S100A12, ALAS2, OVOL2, GPR12, MYH15, PCOLCE, IGFBP7, APOB, PHLDA1, HAUS7, HTATIP2, LMBRD2, DGCR6, NLRP5, MATN2, PCNT, COL26A1, SEMA3F, RGS3, ITPK1, SH3BP2, TLL2, EPHA5, NHLRC4, TRIM9, CD2, TSC2, CIB4, CHMP4C, FNDC9, RAB38, FMOD, NEFL, MN1, CCDC88C, SIRPB2, VSIG4, PGRMC1, TRIM29, PRXL2C, MC5R, FEV, ICAM2, GAS2, ZFP92, FHOD3, TMEM176B, BSG, SLC7A3, VSTM5, PLB1, MOCOS, FCRL6, CSF1R, ATP2B2, TUBB4A, DCDC1, GREM2, MS4A4A, NLGN4X, KSR2, ZBTB22, ZNF697, INPP5J, IL22RA1, CXXC5, OR7C1, SUSD3, XKR7
